Source: Rummagene, which extracts columns of genes from supplementary tables. Genes are given as human symbols even where the study used another organism, and not in the table's order.

Genes (5): ATP5PF F11 F2 F3 F5
Column: antibiotics-10-00508.nxml--Fraction
Caption: hydroxycinnamic acids, lignans, dihydrochalcones, anthocyanins, methoxyisoflavones, hydroxycoumarins, stilbenes, flavonols, thyrosols, and methoxycinnamic acid dimers. **Table 8**  Compounds identified in the separated fractions of the Persea americana leaf extract by Rp-HPLCF1F2F3F4F5F6FM1FM2F11

Paper: PMC8146011
